Gene lists read by software from the paper's tables and supplementary files (Rummagene). Names were converted to human gene symbols, whatever the organism studied; row order is not kept.

Genes (21): GJA1, GJA10, GJA3, GJA4, GJA5, GJA8, GJA9, GJB1, GJB2, GJB3, GJB4, GJB5, GJB6, GJB7, GJC1, GJC2, GJC3, GJD2, GJD3, GJD4, GJE1
Column: main.nxml--Gene
Caption: of gap junction (GJ) proteins is likely complete with 21 members in humans (1) (**Table 1**)  Connexin diversity and links to inherited diseasesGJA1GJA3GJA4GJA5GJA8GJA9GJA10GJB1GJB2GJB3GJB4GJB5GJB6GJB7GJC1GJC2GJC3GJD2GJD3GJD4GJE1

Paper: PMC10598745
